Paper: PMC11177173
Source: Rummagene, which extracts columns of genes from supplementary tables. Genes are given as human symbols even where the study used another organism, and not in the table's order.

Column: or-52-01-08751.nxml-Table_I-Fox_protein
Genes (7): FOXP3 FOXA1 FOXM1 FOXO3 FOXC2 FOXC1 FOXO1

Column: or-52-01-08751.nxml-Table_II-Targeted_FOX_protein
Genes (5): FOXC1 FOXP2 FOXO1 FOXM1 FOXA1
